Paper: PMC10789680
Gene lists read by software from the paper's tables and supplementary files (Rummagene). Names were converted to human gene symbols, whatever the organism studied; row order is not kept.

Column: 253_2023_12841_MOESM1_ESM.pdf-0-CRD
Genes (12): C6, C3, C5, PLAC8, C2, TBL1XR1, SUPT20H, C7, BBS9, C9, C4A, C12orf57
